Paper: PMC3478180
Gene lists read by software from the paper's tables and supplementary files (Rummagene). Names were converted to human gene symbols, whatever the organism studied; row order is not kept.

Column: 1471-2164-13-400-S2.xls-Table_S10-ANXA11
Caption: show the results of our enrichment test in Figure 1A for the “CM” dataset [**2**]  Additional file 2Additional Tables S1 to S11  Click here for file
Genes (27): ADAMTS16 AKAP1 AKNA ANKRD6 ATP6V0A4 CARD19 DAAM1 DDIT3 ENTPD6 FST HDLBP HMX3 IMMP2L MRPL1 MRPL9 MTUS1 NADSYN1 NCOR2 NTN1 P2RX4 PCCB PPFIBP2 SNTN TACC1 TMEM253 TOP6BL TRAPPC3L

Column: 1471-2164-13-400-S2.xls-Table_S10-Unnamed_2
Caption: show the results of our enrichment test in Figure 1A for the “CM” dataset [**2**]  Additional file 2Additional Tables S1 to S11  Click here for file
Genes (13): ARHGEF10L ATXN1 C12orf76 C6orf132 CA12 CCL14 CLIP4 EPB41L1 JAKMIP1 LSMEM2 OAZ3 ORMDL3 OSBPL9

Column: 1471-2164-13-400-S2.xls-Table_S10-Unnamed_3
Caption: show the results of our enrichment test in Figure 1A for the “CM” dataset [**2**]  Additional file 2Additional Tables S1 to S11  Click here for file
Genes (11): CCL15 CLEC11A DOP1A KRT85 MBD6 NDUFS8 P2RX7 PACSIN3 POGK SACK1G ZNF219

Column: 1471-2164-13-400-S2.xls-Table_S10-Unnamed_4
Caption: show the results of our enrichment test in Figure 1A for the “CM” dataset [**2**]  Additional file 2Additional Tables S1 to S11  Click here for file
Genes (7): CALHM4 FRAT2 FRMD5 PIGP PLEKHA7 PRSS27 RGS7

Column: 1471-2164-13-400-S2.xls-Table_S10-Unnamed_6
Caption: show the results of our enrichment test in Figure 1A for the “CM” dataset [**2**]  Additional file 2Additional Tables S1 to S11  Click here for file
Genes (5): GREB1 SEC14L2 SHANK1 TNIP1 TTC3

Column: 1471-2164-13-400-S2.xls-Table_S11-CADPS2
Caption: show the results of our enrichment test in Figure 1A for the “CM” dataset [**2**]  Additional file 2Additional Tables S1 to S11  Click here for file
Genes (33): ADAMTS16 ADCY5 AMOTL2 ANKRD6 ANXA11 ATP13A2 ATP6V0A4 CA12 CARD19 CCL14 DAAM1 DCST2 ENTPD6 FST GJA4 IMMP2L KLK13 KRT13 MRPL9 MTUS1 NADSYN1 NCOR2 P2RX4 P2RX7 PKMYT1 PPFIBP2 SLC25A39 SRRM2 SURF4 TACC1 TBC1D30 TBXAS1 TRAF3IP2

Column: 1471-2164-13-400-S2.xls-Table_S11-Unnamed_2
Caption: show the results of our enrichment test in Figure 1A for the “CM” dataset [**2**]  Additional file 2Additional Tables S1 to S11  Click here for file
Genes (11): ANXA6 BCAR1 CCL15 CLEC11A DDIT3 EXOSC1 LSMEM2 METRNL OAZ3 OSBPL9 PKP1

Column: 1471-2164-13-400-S2.xls-Table_S11-Unnamed_3
Caption: show the results of our enrichment test in Figure 1A for the “CM” dataset [**2**]  Additional file 2Additional Tables S1 to S11  Click here for file
Genes (8): ARHGEF10L CHCHD4 CYP1B1 DOCK1 EPB41L1 HDLBP PIGP PRKACA

Column: 1471-2164-13-400-S2.xls-Table_S11-Unnamed_4
Caption: show the results of our enrichment test in Figure 1A for the “CM” dataset [**2**]  Additional file 2Additional Tables S1 to S11  Click here for file
Genes (6): CLDN2 CYP46A1 KRT85 MBD6 MTFP1 PDIA5

Column: 1471-2164-13-400-S2.xls-Table_S11-Unnamed_5
Caption: show the results of our enrichment test in Figure 1A for the “CM” dataset [**2**]  Additional file 2Additional Tables S1 to S11  Click here for file
Genes (6): DOP1A PIK3R1 PLEKHA7 RAI1 RNF215 TBC1D10A

Column: 1471-2164-13-400-S2.xls-Table_S11-Unnamed_6
Caption: show the results of our enrichment test in Figure 1A for the “CM” dataset [**2**]  Additional file 2Additional Tables S1 to S11  Click here for file
Genes (7): FRMD5 PRSS27 PUM2 RARA RGS7 SHANK1 TTC3

Column: 1471-2164-13-400-S2.xls-Table_S11-Unnamed_7
Caption: show the results of our enrichment test in Figure 1A for the “CM” dataset [**2**]  Additional file 2Additional Tables S1 to S11  Click here for file
Genes (6): FYN RHOD SDR9C7 SUCLA2 TBXAS1 ZSCAN2
